Source: Rummagene, which extracts columns of genes from supplementary tables. Genes are given as human symbols even where the study used another organism, and not in the table's order.

Genes (48): ACO1 ADCY1 AQP8 ATRIP ATXN1 CDC25A CHL1 CLXN DMRT1 DROSHA EGFR FANCD2 FBLN2 GALNT1 HABP4 ICAM1 IGFBP1 KCTD1 KDELR2 KDSR KGD4 LFNG MED9 NCLN NCOA2 NINJ1 NWD1 OCLN PES1 PHF20L1 PRDM6 PRKCD QPRT RAMP3 RAPGEF2 RECK REEP5 RMI1 RPS6 SHARPIN SLC1A2 SLF1 SLITRK5 SPIRE1 TBX3 TERT UROC1 WDR48
Column: 41598_2017_8908_MOESM2_ESM.xlsx-Dataset_1A-Identification_of_candidate_genes_for_devil_facial_tumour_disease_tumourigenesis_Robyn_L_Taylor_Yiru_Zhang_Jennifer_P_Schoning_Janine_E_Deakin
Caption: genome assembly were determined by sequencing the ends of each BAC clone (Supplementary Dataset **1A**)  Dataset 1

Genes (20): ADCY1 AQP8 ATXN1 DROSHA FANCD2 FANCG FBLN2 GALNT1 HABP4 KDELR2 MED9 PES1 PRDM6 PUM3 RECK RMI1 SPIRE1 TBX3 THAP7 UCN
Column: 41598_2017_8908_MOESM2_ESM.xlsx-Dataset_1B-Unnamed_0
Caption: genome assembly were determined by sequencing the ends of each BAC clone (Supplementary Dataset **1A**)  Dataset 1

Genes (11): ATMIN DICER1 EGF ERBB3 GALNT2 IGF1 IGF1R IGF2R MDM2 NGF TP53
Column: 41598_2017_8908_MOESM2_ESM.xlsx-Dataset_1C-Supplementary_Dataset_1C_Details_of_overgo_probes_used_and_mapping_data_for_cancer-related_genes
Caption: genome assembly were determined by sequencing the ends of each BAC clone (Supplementary Dataset **1A**)  Dataset 1

Paper: PMC5562891
